Source: Rummagene, which extracts columns of genes from supplementary tables. Genes are given as human symbols even where the study used another organism, and not in the table's order.

Genes (25): HLA-DQA1 ERAP1 GBP3 EIF2A OAS1 ARPC2 MAN2C1 CAST PILRB TMEM216 UBC RPS14 MGAM SIRPB1 CNN2 CPNE1 SELPLG BTNL8 PSD4 HLA-C THEM4 LILRB2 CD46 ULK3 PPIE
Column: 41467_2025_Article_64336.nxml-Table_2-Gene

Genes (488): TYROBP NAAA DHRS1 ARHGEF3 LGALS9B ZNF84 DNM2 UQCC1 PDCD2 MUC20 LILRB2 NINJ1 CAP1 GTF2H2C CYFIP2 CD8B CCZ1 ZNG1B CLPTM1L TSPAN14 THOC3 ZNF429 RAF1 NBPF26 KLC1 SNUPN TUFM CLN3 BST1 ZNF124 OCLN RGPD1 RUFY1 FCGR2A HLA-F FN3KRP TCF25 IRF1 ITGB3 PKNOX1 WDR1 EMB SEC22B CD74 PRMT7 RNASET2 MYO1F PLEKHM1 D2HGDH KIF27 RALY CCHCR1 NUDT17 TRPC4AP DEF8 ZNG1E SMN2 NPIPB15 SFI1 PIGG PGGHG SAT1 ARL17A HLA-B ZNF589 MEFV RNF167 ZDHHC4 B4GALT7 RABL2B HLA-DRA ZP3 NXPE3 FNTA MED15 PRKRIP1 PRSS33 MAP3K7CL MSRB1 LTB PDLIM7 PMF1 ARPC1B TOP3A AGAP6 SRGAP2B NPIPA9 KLHL24 CNTNAP3 AKAP13 FRG1 POM121C UBC RAB5C NPIPA5 FKBP8 C15orf40 MXRA7 BRD2 PICALM CAPN3 PDCD7 ZNF33A PSTPIP1 POMZP3 CALML4 HLA-DOB ARHGAP15 NBPF11 PSMB8 NABP1 BTN3A1 PSMB1 HP LILRA5 BTN3A2 PRMT2 ADAP1 IL9R JUND CCL4L2 P4HB IFNAR1 SHISA5 MICAL1 SRGAP2C HLA-C GOLGA8A TRAPPC10 SLC25A39 WDFY3 COG4 ARFGAP3 ALDH3A2 USB1 NBPF8 PBX2 COX14 PWP2 TUBGCP2 CD247 TRIM73 SLC38A5 DCAF5 NDUFB1 NUP85 FBXO7 LRRC37A DCXR POLM NFKB2 UBE2D3 BTN2A1 MS4A7 RPS15A MRPL11 SELPLG KCNH2 TRIM69 KCNE1 SAMHD1 IL18RAP LIMK2 CFL1 ADAM15 PARVB CDC42SE1 PARP9 LTB4R RPS6KB2 FUS FAHD2A SDR39U1 EXOC3 TMEM71 SMN1 CERS2 ELAPOR1 ASPSCR1 VRK3 RBM6 MIMS2 CCNDBP1 INPP5D SLC12A9 TM9SF4 ANAPC1 LAMP2 NPIPB12 RPS23 BIN3 LRPAP1 MACROH2A1 FCGR1A DDX39B CCM2 THEM4 DGKZ BANP NBPF1 CARS2 MAN2C1 ULK3 BAZ1A TFEB TRIM27 NME3 NCOA4 PI4KA RNF10 HADHB MMP25 WASHC2C RABL2A POLR2G ATP5IF1 SIRT3 CTSS ZNHIT3 THOC1 NDEL1 BTN3A3 SULT1A1 EIF3B WDR73 CLEC2D LOC102724594 CASP8 MAEA EIF3C CC2D1B RXRA C4A RUNDC3A WDR55 DBNL NAGA BAG6 PILRB IMPA2 MLKL PTPRC SPECC1 FBXO25 MZT2A HLA-DQB2 GTF2H2 WSB1 PTPN6 NIN ARL17B SLX1A SLC39A13 SLC25A11 NDUFV3 GCC2 SKIC2 NPM1 CEP192 CLEC12A SLX1B GPX1 SERF1B CARHSP1 ERGIC3 HINT1 RPS17 RIC8A ZNF701 TPGS2 TDRKH ZNG1F NADSYN1 ABHD14B FLOT1 CNIH4 CEACAM3 MADD ARHGAP27 HM13 LRRC37A2 YPEL3 MICA RPL6 PKN1 P4HTM CYP4V2 BLK ACTR1B IP6K2 RPS27 CSF2RA TMEM91 METTL2B KANSL1 RACK1 UVSSA MIA2 NPIPB5 SORL1 LILRB1 PDPR ARL16 FYB1 UGP2 RPLP0 CERS5 AIF1 GNAI2 RUBCNL FGD3 TRAF3IP3 CCDC32 CTSB GTF2I KIR3DL1 PPIL2 ABHD16A CLEC18A TBC1D10C ABCF1 PROK2 HLA-A LGALS9 SLC25A37 SULT1A3 PLGLB1 NBPF14 AGPAT3 NBPF9 SNRPC NPIPA7 RPL27 HLA-DPB1 NIBAN1 NPL RPS26 ARAP1 SLC35E2B ATXN2L SH3YL1 IGHMBP2 NAIP HSD17B7 CPNE1 RASA4B NPIPB4 AKAP19 PPP2R5C LGALS9C NDE1 RPL26 ARF1 FPR1 ZFYVE19 NPIPA1 GRAP2 PRDX6 DOCK8 PPIP5K2 ICOSLG RPS7 DAPP1 POLR1H HLA-DPA1 CFLAR POLR2J3 TMEM50B NECAP2 PDE4DIP WASHC2A LONP2 CHLSN APOBR IL32 TRIM26 FBXO9 ERV3-1 NOMO3 IFT27 DPYD POM121 PLEKHG3 DDX11 ORAI2 SPG7 RASSF4 HLA-DQA1 SP140 TXNDC17 MZF1 DDX17 GATD3 KNOP1 TXNRD2 CTSC NBEAL2 MAN2B1 SATB1 DTX2 PARP8 BTNL8 USP14 ZNF33B MZT2B FDFT1 ZNF276 RPS4Y1 DDX55 ANXA11 RASA4 ARIH2 POLR2J NBPF12 PDXDC1 ARHGAP9 DMAC2 LRWD1 NOMO1 NDUFAF8 UNC50 HLA-DQB1 ABHD3 U2AF1 BUD13 DDX56 MBOAT7 NOMO2 ZNF580 MX2 CROCC NBPF19 TMOD3 TAP1 LST1 RNF130 GTF2IRD2 ZNF337 XPNPEP3 TAP2 TMEM127 ATP6V0D1 GSS CIAO1 BRWD1 TMOD2 UMPS MOB2 TMEM131 NQO2 PSMD13 HLA-DMA NCR3 TMBIM4 FLCN MAD1L1 NBPF15 GCH1 ZSCAN26 CNTNAP3B ZNF117 ADGRG3 SNAP29 TATDN3 CST3 ZNF875 NPIPB3 NPC2 NUTM2D RBM23 BCR CCZ1B HBA1 NCF1 UBE2D4 APIP COPE ALAS2 DNAJB12 UBXN6 CPPED1 MLX PDCD6 ANKLE2 ZNF419 GOLGA8B POLG ICAM3
Column: 41467_2025_64336_MOESM3_ESM.xlsx-SD4-Unnamed_6

Genes (1308): ZNF831 LIMK2 CD46 PNKD FOLR3 CARS2 GCH1 ATG13 FLCN PLGLB1 NCF1 WWP2 TRAPPC12 MXRA7 ZBTB48 RANGAP1 ABHD3 ERVK3-1 MRPL11 RNF144B UBE3B ZNF266 MICA CLPTM1L ATP6V0A1 GOLGA8B BLM RNF41 KCTD10 IGFLR1 STING1 TCTN3 CARD9 IFIT3 ZNF496 NUDT2 TXNRD1 TMEM50B BCR MIA2 ARHGAP26 NECAP2 LCMT1 BABAM2 HLA-DQB1 STXBP2 SIRPB2 APLP2 CTDNEP1 NOL12 SIRPB1 MIMS2 RNPS1 PARP9 PFKFB4 KLHDC4 CD8B SAT2 ATP6V1E1 ITPA TRAPPC2L PPIL2 PLBD1 PIDD1 DNAJC17 RPL31 NDUFS8 KAT14 PRKCSH ATP5MF SLC75A1 ELF2 CAPN3 TAP1 EIF6 VSTM1 PBXIP1 RCHY1 RRP7A NPEPL1 NTPCR THEM4 BACC1 FCHSD1 ADRM1 HDGFL2 MTG2 PRMT2IP TPGS2 SLA2 DUSP22 KANSL1 PREB FGD3 GSPT1 MXD3 TNFAIP8 SMCO4 LILRA1 ZNF410 GTF2I ZNF76 PRSS33 ELANE AMPD2 UQCC1 RGS3 DELE1 SIDT2 PARP14 SMARCD2 WBP2 HDAC10 MARCHF8 MLKL CTSD SCNM1 TRAF3IP3 INPPL1 SNX22 PFKP TMEM18 EIF2A IL1RAP LILRA6 SLC67A1 ST7L TUBGCP3 XPNPEP3 GPR35 TTC3 NEIL1 SH3BP1 CLN6 BORCS5 MEFV CCZ1 DENND10 QSOX1 RPS20 ADNP PNRC1 CPNE1 ARMC7 LILRB1 TMED2 RPL12 ACTR1B NSFL1C B4GALT4 CHKB MVD RASA4B C9orf78 ZNF655 POLR2L MVP MRS2 PPP1R15A CD33 FZR1 ATP6V0D1 TGFBI SLCO3A1 IP6K2 ABHD16A ACOT8 CHMP7 GLTP FNBP1 SP140 POM121 RPSA IFT38 MED16 MYO7B TES ABI1 TRIM27 KRT72 PTK2B TMEM170A TMEM14B FARSA LRWD1 HSD17B7 APRT USB1 RPL27 AKAP13 PLCB2 ZNF606 ORAI2 MLX CNN2 EMILIN2 CCDC32 HLA-DPB1 FBXL3 SLC25A44 METTL16 TRIM69 NOP53 KHNYN GABARAPL1 LRRFIP1 NOTCH2NLA ARHGEF11 TUBGCP2 RABL2B ELP5 PTMA COTL1 DNAJB6 ALDH3A2 RTRAF SERPINB6 RGL2 CSK TXNRD2 TXNDC15 ERAP1 BTN3A1 ZNF213 METTL26 PPM1M ESS2 CD6 RNF10 TAB1 GSAP AP3D1 GRAMD1A RASSF4 COX14 DCXR MATCAP1 RUFY1 IFIH1 NUDT16 IFITM3 DPP7 RHOG ZNF141 ITGAX FAAP20 MAP2K7 COMT RAF1 BIN3 FECH ATAD3B GSTM2 GSDMB TRAPPC4 PMF1 LGALS9 TMC6 UBAP1L TBC1D7 ACSM3 PBX2 CTSA SLA CSNK1E SMURF2 NFKB2 ITIH4 CYBA CEACAM21 PYROXD2 CCR3 NADSYN1 ZNF787 NABP1 UBE2D3 PDCL3 PRKRIP1 MRPL54 PLXDC1 ZNF641 RPL15 MTERF4 CSGALNACT1 MGAT1 CLCN6 RASA4 ARPC1B ENOSF1 ZNF37A TM7SF3 BLVRA IRF9 MAN2C1 CHCHD5 ATP6V1B2 LCP2 LILRB2 UBC ZBED11 PEX2 SLC25A51 UQCR10 AP3M1 TATDN3 ELMOD3 RBM48 BRD9 CEP43 DOCK8 PPP2R5C GPX1 USP20 ATP2A3 HGS TRIM14 DESI1 SRP9 TACO1 SYTL3 METTL2B BTN3A3 VPS11 ABAT RBL2 DGKZ RPL9 MRPL43 LAMTOR4 TYROBP BST1 CDC16 CLDND1 ANKRD44 MS4A7 RNASET2 UIMC1 PRKD2 MYO1F CNOT3 CCZ1B UQCRH SLC16A3 DAPK2 CTDSP1 H3-3A TSPAN32 SF3B2 PSME1 TOR1AIP1 DIDO1 MYL6 ENGASE TPK1 COG4 HSPBAP1 APAF1 MRPS6 EIF3B EXOSC7 IL4R SFI1 ECI2 EXD3 SMN2 POMZP3 NBEAL2 DPH1 FNTA DCK ZDHHC4 POLR2J3 ZNF692 RPL8 STEAP4 ANPEP RNF4 BBIP1 LSM7 ANKLE2 LAT2 ASCC1 NBPF8 CDC42 HERPUD2 LYL1 MAP3K6 TTC38 CNDP2 SCRN2 RPP21 COA1 ZNHIT1 ATXN7L3 ABTB1 AIF1 C10orf143 ITGB2 TEDC1 GBP5 NDUFS1 CTSZ RAP1A SLC35E2B SLC8B1 ATG4D TMEM248 GIT2 CORO1B RBM23 DHX36 LY96 SLC15A3 ARRDC2 FBXL4 LSS LIG1 SH3TC1 SCAND1 BABAM1 TIMM13 MAPKAPK2 DXO NRDC MRPS11 CAP1 FBXL16 APOBR ARRDC1 RAD52 LRIG2 HERPUD1 GSTM4 RASGRP2 PCBP2 SENP6 MAN2B2 JAML MPZL3 SEC13 PHOSPHO1 YY1AP1 TCP11L2 HADHB PAK1 RNF44 RPL10A CD48 B3GAT3 RAB4B SPATC1L WDR55 ZNF444 TAMM41 APOBEC3F EIF3C FOXRED1 POLR1D TOX4 LRRC37A YPEL3 HLA-F ATXN2L METTL17 BLVRB ATP5MK SLC25A3 NBPF26 TACC3 VHL HMOX1 DNASE1 CD96 SLC25A39 NECTIN2 CIITA GUCD1 NRDE2 LONP2 LTO1 ADGRE2 SULT1A1 DYNLT1 TLR2 TBCB PTPRC RIC8A ERAP2 CAST TBCD PCGF3 C4A MS4A6A PRMT7 IL12RB1 CDK10 PFDN1 TPI1 RAB5C CUTA SMARCE1 BTF3L4 TMEM127 MRPL33 NLRC5 FCGR2C ERGIC3 CD44 PRKCD DNAJB11 ARIH2 UBE2D4 CSF3R PPIB MGRN1 CYBC1 RPL37A TRABD ARHGEF5 PPT1 PGAP6 CHFR TOM1 ICOSLG SSBP4 MGAM SMAP1 DMAC2 PIN1 CAPN2 IL18RAP LGALS8 PDCD2 GALNS DGLUCY SYTL1 PIGG CPT1A RPL3 RSPRY1 PSMD4 DEDD2 PSTPIP1 ARPC3 ULK3 RHOT2 DRAM2 WDR73 NBPF1 COMTD1 SPG7 PDXDC1 HAGH LINS1 PSMB1 DAD1 TMBIM1 CASP8 NBPF12 FCGR2A S1PR1 WTAP ARRB2 NCF2 GPCPD1 BTN3A2 LILRB4 SLC45A4 RALY MTCH1 TIAM2 ATRAID PIGC PISD RPS9 RHOA RFNG RPL13A GIMAP6 LMF2 CLEC2D GRAPL CROCC ZNHIT3 EXOC3 MAD1L1 YBEY BSDC1 CDK2AP1 NMRAL1 MSRB1 NDUFB10 EIF3H C2CD5 TMEM109 INO80B BICD2 EXOC5 NFATC1 APOBEC3A PTDSS2 PPIE MUC20 DENND3 DNAH1 SBF1 EMB RALGDS NAGK PES1 DHX34 PAFAH1B2 BCL2A1 MCM7 MFSD12 PPP1CA GRK6 WDR11 TRAP1 RPS10 SCAMP3 ARG1 ADH5 PARP15 CD37 KIDINS220 NDUFS2 ARHGAP17 ANKMY1 SCLT1 DDX5 ALG8 IER3 GPATCH4 NPIPA1 PCNX4 GPR137 PSMB6 ARPP19 GGA3 IRF1 ADAM8 NCR3 TAP2 GCC2 CHMP1A TREM1 C11orf21 CR1 SNRPC TRMT112 MRNIP MARK4 GLRX MRPL53 AGER PPP4C ADGRE5 HCLS1 TMOD3 TMEM59 ENTPD1 ZNF419 CERS5 LST1 RANGRF SETD7 USP36 APOBEC3B TCF25 PTPN18 COPE NAA38 PARP6 UBE2I PRAM1 GAK PNKP GTF2IRD2 ALAD DIPK1B SH3YL1 TMEM205 ZNF875 NAAA WIPF1 RAB28 SHKBP1 SREBF2 IRF5 MAPKAPK5 AKNA GDPD3 TRIM26 LILRA2 SPPL2B PGAM1 STX4 UROS RAB3IP MRE11 SOD2 CENPX MICAL3 ZFYVE19 DPEP2 FCGRT ZNF429 MARK3 MAX PGGHG BRI3 LY9 MRPL3 UNC13D TESPA1 RPL7A MDH2 ORAI1 PSMB4 PTBP1 IGF2R SMUG1 MAPK7 PAM SLC49A3 SRP19 PAXX OAS1 MGST3 APBA3 RPS13 BCAS4 NLRP1 CD81 FKBP2 BIN2 SSR4 CABIN1 EDF1 POM121C DGUOK VILL STK4 CDK11A TRIM73 CST3 ZNF518B SIGLEC10 IRF7 CTSW CNPPD1 CCL5 NAGA BEST1 MICU2 ZNF211 MR1 MED15 CD3G GRK2 DCTN1 RRP12 RPS21 MPPE1 DBNL BRAT1 TAGLN CD99 TRIM59 MAU2 TMEM91 NUP85 PARVB CCM2 LTAP1 ECHDC2 M6PR PGS1 RNF145 RNF19A IFFO1 MFF NDUFA11 TMEM216 HINT1 PMM2 MC1R CAPN10 SAMHD1 SQSTM1 ATP5IF1 PTPRE TMEM222 STAT6 HLA-DOA CD55 SELPLG NIT1 SSR1 ZNF276 PCBD2 MAP2K2 MEA1 SEC31B CAPN15 TRAPPC10 UBXN11 PSME2 CD36 PYCR2 SELENON FDPS CCHCR1 ABHD14B RPLP0 CASS4 HLA-A NLRP12 RBM39 PARP2 RARA FGD2 ADCY7 SLC25A22 FHIT LGALS3 FCER2 MRPL46 LSM8 DYNC1H1 CNPY2 ANAPC16 CUL3 GTPBP6 PKIG PSD4 ADAM15 SIRAL2 ARHGAP9 H2BC18 CTSS PIGT TYMP POLRMT FERMT3 SYK SSU72 DDX39B CPSF1 RELT DCP2 MTMR3 CFL1 NDUFA13 BBLN RPS16 CYB561A3 UQCRC2 USF1 CTDSP2 ARHGDIB SPON2 CYB5A UNC50 CEACAM3 GRSF1 AGPAT3 LAT NOL8 RBM19 NBPF15 BSG PIGQ LMO4 BTNL8 CASP1 CCL4L2 LILRB3 ATPAF2 DNAJC21 MTHFSD DENND5A CCNH HBA2 HLA-DOB TELO2 TAPBPL GNLY RIPOR2 MMP24OS ERICH1 SNX20 ADGRE3 SAP25 RBBP6 MMAB SNAP29 FDFT1 CIB1 FES CFAP410 ARL16 RNF34 ZNF580 CNBP ZNF346 OGA CLEC12A ANXA11 GTPBP1 SIVA1 ZNF394 ITGB7 IFT27 COQ4 S100A6 DCTN5 VPS9D1 NAXE CC2D1B PLA2G4B ERLEC1 LSG1 NADK OS9 NQO2 GTF2H2C LMBR1L SLC12A9 EGLN2 TCIRG1 KNOP1 BOD1L1 LTB TBL2 SIRT3 IFI16 CYP2U1 SLC11A1 PIK3R5 SLC9D1 NAA60 CCNT2 RPA2 HPS1 EEPD1 AP1M1 LGALS9B CD247 NAIP GSKIP PARP10 AURKAIP1 ARFGAP3 P2RX5 TUBA1C TALDO1 ZNF589 LMF1 RNPEPL1 ZNF623 NPRL3 REPIN1 ACTG1 TCHP RPL36 EIF4E2 OAS2 WASHC2C SLC19A1 ANP32A RPTOR POLR2J KLC1 PASK ARID5A LGALS9C BAX ZNF506 STX3 LOC102724594 SPSB2 CHLSN POLM KLRK1 CLEC18A DAPP1 ESYT1 WIPI2 RNH1 BAG4 NPM1 MRPL37 PPIP5K2 USP8 ABCC3 CINP ZDHHC12 PLCG2 MDC1 CTSH NDFIP1 RACK1 SEC22B TMEM176B LRPAP1 RPL6 RCN3 RPL13 PARP12 MAEA UVSSA AGAP4 RPS23 GOLGA8A SCO2 PSMD6 BRD2 MON1B C15orf40 TMEM63B SCYL3 DHRS12 NME2 TMBIM4 NDE1 PADI4 VPS33A C22orf39 DERL1 ALPK1 IL32 LEPROTL1 ERCC3 ATP5MC2 ZNF880 RPS14 LIMD2 CTSC SEC14L1 CEP192 ACP1 OAZ1 AP1G2 MTHFS NAPRT PDLIM7 SDHC CFLAR H3-3B BTN2A2 ERCC1 FCGR2B SLC6A6 ABHD5 RPL17 CUL9 OGFOD3 LTBP4 MKNK2 RGPD1 CDK11B USF2 GSDMD RASGRP4 MOV10 ARL6IP4 GTF2H2 PDCD7 AP2M1 CSNK1D CTSB ATP6V0B ARL17B UPF3A NCALD NPL POLDIP3 FN3KRP U2AF1 RAC1 DHRS1 TTC5 ZP3 ARFGAP1 NDUFS5 DENND4B ACO1 IPO9 ATP5MJ NMRK1 U2AF1L4 FCGBP BAZ1A RER1 COL18A1 RNF167 CGGBP1 POLL METTL22 CARD8 FLII CORO1A TNFRSF14 RSRP1 TSPAN5 DENND2D DAP ZNF160 NPLOC4 TRAK1 CCDC57 AP4B1 GBP3 UGP2 SDR39U1 HLA-DQB2 AP5Z1 ZNF701 IL10RA STK16 EHBP1L1 RPS2 PILRB HLA-E CES1 PLEKHG3 ATG16L2 NPC2 SCAMP5 DYNLRB1 NUP214 INKA2 MEF2B TBXAS1 IFITM2 SLC6A12 PYGL USP10 HLA-C DOCK2 TBC1D10C CRTAP DAZAP2 PARK7 ACBD6 ZNF431 TPST2 THAP3 HLA-B CIAO3 FCGR3B PTPN6 NSUN2 CKLF SIN3B MPRIP SORD TPCN2 SAMD4B TM9SF4 ICAM3 TRIM4 HLA-DMA PSMA1 SHISA5 PRKAB1 ZNF200 PLD3 KAT2B SH3BP2 PRDX6 ACSF3 TBC1D31 CD300A DROSHA IFI30 CLEC7A PMS2 FAM120AOS PHYKPL VRK3 SLC2A9 DIP2B TRPT1 SERGEF CCDC69 MAN1B1 CACUL1 ING5 GNAI2 C19orf25 TSPAN14 MRPL55 OPTN ZNF226 POLR2G ZNF467 SETX S100A4 OXLD1 HP NGRN DAP3 FCGR3A DUSP18 GZMB MANSC1 PLEKHM1 ERGIC1 HLA-DQA1 GGT1 VNN2 LTA4H TCEANC2 HNRNPL ARPC2 LENG8 DHRS4 IL21R TXNDC17 CIRBP ARSA IL11RA TAF1C SKIC2 LRCH4 EVL DHRS4L2 GUF1 ABCD3 MYO15B UBA52 CCDC88B DDX60L APIP NEK3 PKN1 AK2 VARS2 SCP2 KRI1 PIK3R1 RNASEK CASP2 PFKL SNX19 TAF1D TDP2 FLYWCH1 GUK1 SMDT1 KIAA0513 TMEM230 HIP1 EFHD2 RUNX3 PDLIM2 KICS2 QPCT DTX2 GBGT1 CARD19 SAP30L LILRA4 ZNG1B DNAJB2 STMP1 RPL14 ANKZF1 SLC26A11 DDX51 GTF2H4 POLR1A PTOV1 PSEN1 MZT2A LY6G5C CYP4V2 THEMIS2 RPL32 PCSK7 ARAP2 POLR1H DUS3L SUGP2 ASAH1 CARHSP1 TSHZ3 WDR1 MCL1 NOTCH4 RPS26 RNF220 ADAR HLA-DPA1 TIMM44 LRRK1 TLR1 CLN3 TK2 BSCL2 TMEM120A MRPL24 ZDHHC24 GLG1 P4HB
Column: 41467_2025_64336_MOESM3_ESM.xlsx-SD5-Unnamed_5

Genes (453): UNKL NUB1 LIMK2 ACBD4 NAGPA RASGRP4 UBA52 SPON2 SEC22A TMEM63A IFI44 IFI44L NME2 HAUS2 RNF123 VAMP3 EPHB1 NIN BLZF1 MCTP2 NARF PSMB1 ELP5 HNRNPH1 PLCB2 MCTP1 IGF2R ACRBP BANK1 DGKQ IRF7 MTFR1L BAX SH3TC1 EEF1D TLE4 KAT8 DLG1 ARID1A HMGN2 TUBA1A SRP14 ZNF655 IRF1 PSMD6 CRELD1 HNRNPK REPIN1 TADA1 PSMD4 TOLLIP PI4KA UBC STAU1 STING1 GLOD4 RARA PIK3R5 A1BG WDR26 COPA KCNK6 PPP6R3 HNRNPH3 BAZ1A UNC13D MPI RNF220 LFNG TMUB2 AP1G2 VCL SUPT5H CD46 KPNB1 WRAP73 VILL VPS13B CORO1A RABGGTB ZNF419 TBL1XR1 RAD21 HADHB CX3CR1 SRP19 HSP90B1 GSE1 NCOA6 FOSL2 YY1AP1 SLC19A1 ACOT13 CHD1 ID3 INTS7 POLL NGLY1 HMGN1 HNRNPL SPTLC1 PSMA7 SLC35B4 MFAP3 LMO2 KLHL24 ZNF79 SGTA EPS8L2 TNK2 SUPT16H KLHL18 SPATA2L UBXN11 STK17A SENP2 NPL ERCC2 DCAF6 UBR7 KLHL6 GTPBP1 FBXO25 DPF2 TPCN1 CEACAM3 LLGL2 MICU1 C11orf24 CA1 OS9 RABL2B CHMP6 SPPL2B UBE2E3 SNAP23 GMPR2 RPL9 ARIH2 FBXL3 CTDNEP1 MTFP1 MRM1 CYRIB TUBA1C INPP4A DDX42 RBBP6 MLF2 GOSR2 ACTG1 SP4 SMPD1 RPSA ORAI1 SAT2 ZNF585A MAD1L1 TOPBP1 PIK3R4 RAB24 BCL6 PEPD SP3 CAMK2G GLT8D1 CS TRIM24 RBM28 PRRC2C GLIPR2 AFTPH DNAJB12 ZNF398 TAB1 EMC9 ABCD4 CDIP1 N4BP2L1 POGK GGA3 PML NBEAL2 CALM1 CELSR1 GBP1 SPG7 CBX7 CCDC88B ZNF496 GGA2 PTPN6 NAP1L4 APOL1 MBOAT7 ITGA2B FDPS MVB12A RNF10 NFYC ACSF3 SREK1 IRF4 HBP1 TSC22D4 TBXAS1 HYLS1 NAPA PRRC1 RHOA EXOC5 ZFC3H1 SLC43A3 OAS2 TAP1 ATP2A2 SRRD STARD3 CDK5RAP2 BRI3 CUTA AQP9 DRG2 EPB41 UBTF OBSCN PAIP1 VHL SLU7 MAP2K2 MS4A14 CPT1A SLC38A1 MEPCE UBR4 MZF1 CD74 RFC5 BIN3 DCLRE1B LMF2 GCLC SHMT2 ERGIC3 PNPLA2 CCNL2 ACSL1 STXBP2 RELL1 KLF13 CALCOCO2 RASSF1 RHOT2 ATXN2L NFE2L1 TSLIG1 ALDH16A1 PCBP2 EHD1 EIF2B5 CHORDC1 ACTN4 IL1RN STAT2 ZNF880 LY6E HSPB1 ASB1 TRPV2 ZNF276 VTI1B DENND4B POLG MRPL52 CHD4 MRPL38 RPS2 NUDT4 PGD MNDA NPLOC4 GPX1 IST1 DROSHA DMPK IMPDH1 ADAM10 MICAL2 GPATCH4 RCN3 CASP4 NOL8 ARAP2 SNRNP200 RAB35 SLC15A3 C1orf162 TRIM65 RIGI RAB5B SUGP2 MYO9B SZT2 MTHFSD FUS MYO1F ITGB1BP1 SETD3 LYST GSTO1 TUBGCP2 MPHOSPH8 CERS2 INO80 MTDH PDLIM2 ADAM8 YEATS2 ARSA ZNF212 TPR FCRLA TLR2 ZC3H11A NCOA4 ZNF43 MED17 TPP1 TSPAN32 ACAA1 MXRA7 ZNF696 NFATC1 WDFY2 DENND1B XPC PNISR DNAJB11 PRPF3 UBQLN1 NOP56 GAPT EIF3B TTYH2 BECN1 SFSWAP CDK11A COPE BTNL8 EIF4A1 NOD1 ATF4 LZTS2 ZCCHC2 ZNF490 BCL10 SLC16A5 BEST1 AMPD2 SBF1 BANF1 L3MBTL2 ZSWIM8 SYNRG ADH5 APLP2 LENG8 MED16 CST3 TCOF1 IRF5 INTS8 MON1A RAB4B RAI1 RNH1 WIPF1 SSBP3 METTL21A XPO5 AP1S1 PTCD3 THOP1 TMC6 PCGF5 HAUS6 COX16 LUC7L2 EMC10 LRCH4 ATG2B FRG1 SARDH DET1 TGIF1 BCL3 D2HGDH IL16 ZDHHC3 EZR TXNIP HSPA8 PHTF1 IL21R DCAF7 SORD MRPL3 LY9 UBP1 ZBTB1 CNOT1 ARHGEF5 TMCO6 FES COG7 MYADM ZFYVE21 GAK PKN1 HNRNPD VPS39 VMP1 NAGA FCHSD1 DHX38 CD8B DNMT1 ZNF410 RTCA BCCIP DDX24 UQCRC2 SERGEF ZNF335 COMMD2 CNPY2 ACBD6 PTOV1 SP100 GGA1 SETD6 TSEN54 PSMA1 SYVN1 RRBP1 RPLP0 BCL2L13 GPN1 MPND TELO2 RPS21 TMBIM6 EMG1
Column: 41467_2025_64336_MOESM3_ESM.xlsx-SD8-Unnamed_8; 41467_2025_64336_MOESM3_ESM.xlsx-SD8-Unnamed_21

Paper: PMC12660940
